Source: Rummagene, which extracts columns of genes from supplementary tables. Genes are given as human symbols even where the study used another organism, and not in the table's order.

Genes (12): MUC1, MET, PIK3CA, MYC, CDKN2B, MTOR, TP53, APC, ERBB2, CDKN2A, CCND1, PTEN
Column: supp_mcs.a002535_Supplemental_File_2_Sequencing_Experiments.xls-Sheet1-Unnamed_0
Caption: Supplemental Material

Paper: PMC5880263
